Source: Rummagene, which extracts columns of genes from supplementary tables. Genes are given as human symbols even where the study used another organism, and not in the table's order.

Genes (77): ACAP2, ACTR6, ANXA2, ANXA3, ARK2N, ARPC1B, ASTN1, AZU1, BPIFB1, C4A, CCDC186, CDH5, CLCN3, CLIC2, CTSG, DDX41, DGCR8, EEFSEC, ELANE, FBXO7, FERMT3, FLVCR1, GNL2, GORASP1, GP9, GPC4, GRSF1, GYPA, HERC5, HNMT, IDE, IFI16, IFIT1, IKBKB, ITGB2, ITGB3, ITIH5, ITSN1, KIAA1217, KIDINS220, KRIT1, KRT1, KRT10, LCN2, LMO7, LRRC8C, LTF, MAN2B2, MMP9, MOSPD2, MPO, MTR, NPR2, PARP14, PES1, PLA2G4A, PTGS1, PTPRC, PTPRG, PTPRJ, PYGL, RABL3, RFTN1, RPL13, RPL13A, RPL7, SEC62, SERPINB9, SPEN, STOM, SYNPO2, TENM1, TGFB1, THADA, THBS4, TJP2, VWF
Column: 41422_2022_736_MOESM16_ESM.xlsx-DEG_protein-Unnamed_6
Caption: proportion of different cell types in the tumor microenvironment (Fig. 5a; Supplementary information, Table **S7**)  Table S7

Genes (457): A1BG, A2M, ABHD10, ABHD11, ABHD14B, ABI3, ACAD8, ACAD9, ACAT1, ACO2, ACSF2, ACTN1, ADCK5, AFG3L2, AHSG, AIFM1, AK2, AK3, AKR1C3, AKR7A2, ALB, ALDH5A1, ALDH7A1, AMDHD2, ANPEP, APOA1, APOO, APOOL, ARHGDIB, ARHGEF2, ARHGEF40, ARMC10, ASS1, ATAD1, ATAD3A, ATP5F1A, ATP5F1B, ATP5F1C, ATP5F1D, ATP5ME, ATP5MG, ATP5MJ, ATP5MK, ATP5PB, ATP5PD, ATP5PF, ATP5PO, ATPAF2, ATXN3, AVL9, B3GNT7, BCKDK, BCS1L, BDH1, BLVRB, BNIP3L, BPGM, BRPF1, C1QBP, C3, C8orf82, CALHM5, CAP1, CARD19, CARMIL1, CAT, CAV1, CAVIN1, CCDC51, CCDC90B, CDH13, CDK18, CEBPZ, CFL1, CFL2, CHCHD3, CHCHD4, CHCHD7, CHMP5, CLEC14A, CLEC3B, CLIC1, CLMN, CLU, CNN1, COA1, COA4, COBLL1, COL14A1, COL15A1, COL5A1, COL6A1, COL6A2, COL6A3, COQ3, COX15, COX17, COX5A, COX5B, COX6B1, COX7A1, COX7A2L, CP, CPN2, CPT1B, CRABP2, CS, CSRP1, CYC1, CYCS, CYFIP1, CYP27A1, CYP2S1, DBT, DCAF5, DDX3Y, DGUOK, DHODH, DLAT, DLST, DMAC2L, DMGDH, DNAJA3, DNAJC9, DPYSL3, DTYMK, DUT, DYRK1A, ECI1, EMILIN2, ENO2, ENPEP, ENTPD1, EPDR1, ERLIN1, ETFB, EYA3, FABP3, FABP5, FAHD1, FAHD2A, FAM162A, FASTKD4, FBLN5, FBXO6, FCGRT, FGL2, FH, FLNA, FN1, FSCN1, FTL, FUNDC2, FXN, GAL3ST3, GALK1, GALM, GALNT12, GATD3, GFM1, GIMAP4, GLRX5, GLUD1, GLUD2, GOT2, GPD2, GRB2, GRHPR, GSTK1, GSTP1, GTPBP3, GUCY1A1, GUCY1B1, HADH, HADHA, HADHB, HBD, HCLS1, HDHD3, HEXIM1, HIBADH, HIBCH, HINT2, HIP1, HLA-DMA, HMGCL, HP, HPCAL4, HPX, HS1BP3, HSD17B10, HSD17B4, HSPD1, HSPE1, HSPG2, IARS2, IDH1, IDH3A, IDH3B, IDH3G, IFT74, IGF1R, IMMT, INPP5J, IPO13, ISCA2, ISYNA1, ITGA1, ITIH1, ITIH2, ITPR2, JCAD, KANK3, KGD4, KLHDC10, KNG1, KYAT3, LAMA4, LAMB1, LAMC1, LARS2, LETM1, LGALS1, LIG1, LIPT2, LMCD1, LONP1, LPP, LRPPRC, LTBP4, MACROD1, MAN1A1, MAOA, MAOB, MAPK9, MARCKSL1, MARS2, MCAM, MCAT, MCCC2, MCU, MDH2, ME2, MECR, MED13L, METTL14, METTL9, MICU1, MICU3, MIEN1, MIX23, MMP15, MMRN2, MPP1, MRC1, MROH1, MRPL1, MRPL12, MRPL16, MRPL17, MRPL28, MRPL43, MRPL48, MRPL49, MRPL55, MRPL58, MRPS33, MSR1, MSRA, MT-CO2, MTCH2, MTHFD1L, MTX1, MYADM, MYH11, MYH9, MYL6, MYL9, NADK2, NARS2, NAXE, NDUFAF1, NDUFAF3, NDUFAF4, NDUFAF6, NHERF1, NID2, NIF3L1, NIPSNAP1, NIPSNAP2, NIPSNAP3A, NIPSNAP3B, NIT2, NLRX1, NME1, NME3, NMNAT3, NNT, NRM, NRP1, NUDT14, OAT, OGDH, OGDHL, OPA1, ORM1, OVCA2, P4HA2, PALD1, PALLD, PARK7, PARS2, PCCA, PDE2A, PDF, PDHA1, PDHB, PDHX, PDLIM1, PDLIM7, PDP1, PEBP1, PEX5, PGS1, PHB1, PHB2, PHPT1, PKM, PLCD3, PLEKHA5, PLS3, PLVAP, PLXND1, PNMA1, PNP, PNPLA4, POLG2, POSTN, PPA2, PPOX, PRDX3, PRDX5, PREX1, PSMA2, PSMD9, PTGES2, RABGGTB, RASIP1, RBM15, RBM27, RCC1L, RMND1, ROMO1, S100A10, S100A11, S100A4, SARM1, SARS2, SCLY, SDHA, SDHB, SDSL, SEL1L, SELENOO, SERAC1, SERPINA1, SERPINH1, SFXN1, SFXN3, SFXN4, SHMT1, SHMT2, SIRT2, SIRT5, SLC25A1, SLC25A10, SLC25A11, SLC25A13, SLC25A24, SLC25A29, SLC25A35, SLC25A4, SLC25A40, SLC25A5, SLC25A6, SNCA, SNX17, SOD1, SOD2, SPATA20, SPG21, SPG7, SPRYD4, SSH3, STARD7, STMN1, STOML2, SUCLG1, SUCLG2, SUPT7L, SURF1, TAF7, TAGLN2, TAGLN3, TATDN1, TGFBI, TIMM13, TIMM17B, TIMM22, TIMM50, TIMM8A, TMEM126A, TMEM126B, TMEM63B, TMEM65, TMEM70, TMSB4X, TNC, TOMM22, TOP3B, TPM1, TPM2, TPM3, TPM4, TRIP10, TRMT10C, TSFM, TSPEAR, TSTD1, TTR, TUFM, TXN, TXN2, UAP1L1, UBE2H, UBL7, UNC13D, UNC80, UNG, UQCC2, UQCRB, UQCRC1, UQCRC2, UQCRFS1, USP35, USP9Y, VCL, VDAC1, VDAC2, VDAC3, VIM, VWA1, WBP2, WDR24, YBX3, ZC3H11A, ZNF574
Column: 41422_2022_736_MOESM16_ESM.xlsx-DEG_protein-Unnamed_12
Caption: proportion of different cell types in the tumor microenvironment (Fig. 5a; Supplementary information, Table **S7**)  Table S7

Genes (1031): AAAS, AACS, AAR2, AASDHPPT, ABCA2, ABCD3, ABCG2, ABHD17A, ABHD17B, ABLIM2, ABR, ABTB3, ACACA, ACIN1, ACOX3, ACSL1, ACSL3, ACTBL2, ACTL6B, ADAM10, ADAM15, ADAM22, ADCY2, ADCY6, ADD1, ADGRB3, ADGRL1, ADGRL2, ADRM1, AGPAT1, AHCTF1, AHDC1, AJM1, AKT3, ALDH4A1, ALDOA, ALG12, ALKBH5, ANK1, ANKFY1, ANP32A, ANP32B, ANXA7, AP1M2, AP1S1, AP3B2, APTX, AQR, ARHGAP1, ARHGAP17, ARHGEF11, ARID1A, ARID1B, ARID2, ARL15, ARL3, ARL8A, ARL8B, ARRDC1, ARSK, ARVCF, ASH2L, ATF2, ATG16L1, ATG4B, ATG9A, ATL1, ATP1A3, ATP1B1, ATP2A2, ATP2A3, ATP2B1, ATP2B2, ATP2B3, ATP6AP1, ATP6V0A1, ATP6V0D1, ATP6V1A, ATP6V1B2, ATP6V1E1, ATP6V1H, ATP8A1, ATP9A, ATP9B, ATRX, B3GLCT, BABAM1, BAD, BAZ1B, BCAM, BCAR1, BCAS3, BCL2L1, BCLAF1, BCR, BLOC1S2, BLTP3B, BLVRA, BORCS5, BORCS6, BRD2, BRD3, BRD9, BSPRY, BTF3L4, BTN2A1, BUD31, BZW1, CA1, CA8, CAB39, CAB39L, CACHD1, CADM2, CALB1, CALD1, CALR, CAMK2B, CAMK2D, CAMK2G, CAMSAP3, CANT1, CAPG, CAPN1, CAPN2, CAPNS1, CARHSP1, CASK, CASKIN1, CAST, CBR4, CBX5, CBX7, CCAR1, CCAR2, CCDC92, CD151, CD99L2, CDC42, CDC42EP4, CDC50A, CDH2, CDIPT, CDK9, CDKAL1, CDKN2AIP, CELF1, CELSR2, CELSR3, CEMIP2, CEND1, CENPB, CENPV, CEP250, CFDP1, CHAMP1, CHCHD6, CHD3, CHERP, CHMP6, CHST11, CHTOP, CIAPIN1, CIB1, CIRBP, CISD2, CIZ1, CKB, CKMT2, CLASP1, CLCN6, CLN6, CLSTN3, CLTCL1, CLUH, CLYBL, CNST, CNTN3, COMMD2, COPS7B, CPB2, CPD, CPNE4, CPQ, CPSF1, CPSF3, CPSF6, CPSF7, CPT1C, CRABP1, CRIP2, CRNKL1, CRPPA, CRTC2, CRYAB, CSNK1A1, CSNK2A2, CSTF3, CTCF, CTNNA1, CTNNB1, CUEDC1, CUL9, CUTC, CYB561, CYB5R1, CYTH2, CZIB, DAZAP1, DCAKD, DCPH1, DCXR, DDX17, DDX39B, DECR1, DEPDC5, DERA, DERL2, DGKZ, DHRS1, DHRS13, DHTKD1, DHX15, DHX9, DICER1, DIPK2A, DKK3, DLD, DLG5, DMAP1, DMTN, DMXL2, DNAJB1, DNAJC16, DNAJC30, DNAJC5, DNASE1L1, DOCK4, DOCK5, DOP1B, DPF2, DPYD, DPYSL2, DTNA, DYNLT1, DYSF, ECE2, ECHDC3, ECPAS, ECRG4, EDC4, EEF1AKMT1, EFHD1, EFR3B, EFTUD2, EGFR, EGLN1, EIF4A3, ELAVL1, ELAVL2, ELAVL4, ELOA, EMC2, EMC3, EMD, EML3, ENAH, ENOSF1, ENTPD3, EP400, EPB41, EPB41L2, EPB41L3, EPCAM, EPHA7, EPHB2, EPPK1, EPS15, ERAL1, ERBIN, ERO1A, EWSR1, EXTL2, EZR, F11R, F3, FAAH, FAAH2, FAIM, FAM120C, FAM185A, FAM20B, FAM20C, FAM234A, FARP1, FARP2, FARS2, FASN, FASTKD1, FBH1, FBP1, FBXL18, FBXO2, FCSK, FDFT1, FER, FIP1L1, FKBP5, FKBP8, FLOT1, FLOT2, FMR1, FN3KRP, FRMD3, FSTL5, FUCA1, FUS, FUT9, FXR2, FYTTD1, GAA, GADD45GIP1, GALNT11, GAMT, GCFC2, GCLC, GFAP, GFOD1, GGT7, GLE1, GMPR, GNA11, GNA12, GNAZ, GNB3, GNG2, GPALPP1, GPD1, GPT2, GRIA4, GSK3A, GSTCD, GSTM1, GSTM2, GSTM3, GTF2E2, GTF2H1, H1-0, HACD2, HARS1, HAT1, HBG2, HCFC1, HDAC1, HDDC2, HDGF, HDGFL3, HEATR5B, HECTD4, HIF1AN, HIRA, HMCES, HMGA1, HMGB2, HMGXB4, HNRNPA2B1, HNRNPC, HNRNPH1, HNRNPL, HNRNPLL, HNRNPM, HNRNPR, HNRNPU, HNRNPUL1, HOOK2, HP1BP3, HS2ST1, HSDL1, HSPA8, IGF2R, IGFBP5, IGFBPL1, IGSF8, IL6ST, INPP1, INSM1, INSR, INTS11, IPO9, ITFG2, ITGA3, ITGA4, ITPRID2, JAG2, JPH4, KCMF1, KDF1, KDM1A, KDM3B, KDM5A, KIAA0319L, KIAA2013, KIF1A, KIF1B, KMT2C, KNDC1, KPNA6, KPNB1, KRAS, KRT18, KRT8, KYAT1, LAMA3, LAMC2, LAMP2, LAMTOR1, LAMTOR2, LAMTOR3, LAMTOR5, LANCL2, LBR, LDB1, LDHD, LEMD3, LIMA1, LIN7C, LLGL2, LMOD1, LNPEP, LPCAT3, LRP11, LRRC1, LRRC57, LSM4, LSS, LTA4H, LTBP3, LUC7L, LUC7L3, LYPLA2, LYST, MACROH2A2, MADD, MAN1A2, MAN2A2, MAP1B, MAP2K6, MAP3K20, MAP3K4, MAP7, MAPK1, MAPK12, MAPK3, MAPT, MAST4, MAVS, MBD3, MBTPS1, MCM2, MCM5, MCMBP, MCOLN3, MEAF6, MED1, MED15, MED24, MED4, MED7, MEMO1, MEN1, MEPCE, METAP1, METRN, METTL17, METTL26, METTL3, MFAP1, MGAT5, MGMT, MINDY3, MIOS, MISP, MKS1, MLST8, MPHOSPH8, MPI, MPP2, MRPL21, MRPL22, MRPL45, MRPS11, MRPS17, MRPS18B, MRPS35, MSH3, MSI1, MT-ND1, MT-ND4, MT-ND5, MTCH1, MTIF3, MTMR1, MTUS1, MVK, MXRA7, MYH14, MYO6, N4BP1, NAA35, NACC1, NAP1L1, NAPA, NAPRT, NAT1, NAT14, NCBP3, NCDN, NCK2, NCKIPSD, NCS1, NCSTN, NDNF, NDRG4, NDUFA10, NDUFA11, NDUFA12, NDUFA13, NDUFA2, NDUFA3, NDUFA6, NDUFA8, NDUFA9, NDUFB10, NDUFB11, NDUFB3, NDUFB4, NDUFB5, NDUFB6, NDUFB7, NDUFB8, NDUFB9, NDUFS1, NDUFS2, NDUFS3, NDUFS5, NDUFS7, NDUFS8, NDUFV1, NEBL, NECTIN1, NECTIN2, NECTIN3, NEDD1, NEFH, NEFL, NEGR1, NEU1, NGLY1, NHLRC3, NHSL2, NIPBL, NKRF, NKTR, NLGN1, NMT2, NOL3, NONO, NPDC1, NPNT, NPRL3, NPTN, NQO2, NR3C1, NRDC, NRXN1, NSDHL, NSMCE4A, NT5C3A, NUBP2, NUDCD2, NUDT16L1, NUDT21, NUMA1, NUP133, NUP153, NUP155, NUP160, NUP188, NUP205, NUP210, NUP214, NUP37, NUP43, NUP50, NUP54, NUP85, NUP93, OCRL, OGA, OGFRL1, OGN, OGT, OLA1, OMA1, ORC2, ORC5, OS9, OSBPL1A, OSBPL6, OSBPL9, OTUB1, OXR1, PACSIN1, PAF1, PAFAH1B3, PANK2, PBLD, PCBP3, PCMTD1, PCOLCE2, PCSK1, PDE6D, PDLIM5, PDPK1, PDS5A, PDSS2, PDZD8, PEA15, PEF1, PEG10, PEX1, PEX5L, PFKFB2, PGAP1, PGD, PHAF1, PHC3, PHF1, PHIP, PHRF1, PI4K2A, PIGQ, PIK3CB, PIP4P1, PITHD1, PITPNM2, PKLR, PKP2, PKP4, PLA2G6, PLCB3, PLCD4, PLEC, PLEKHG5, PLEKHM2, PLOD1, PLPP6, PLRG1, PLXNA3, PLXNB1, PLXNB2, PLXNC1, PNN, PNPLA7, PODXL2, POMC, POMGNT1, POMGNT2, POMK, POMT1, PON3, POR, PPIF, PPIG, PPIP5K1, PPL, PPM1H, PPM1L, PPP1CB, PPP1R16A, PPP1R8, PPP2R5D, PPP3CB, PPP3CC, PPP6C, PPP6R2, PQBP1, PRDX2, PRKCD, PRMT1, PRNP, PROX1, PRP4K, PRPF31, PRPF38A, PRPF40A, PRUNE1, PRXL2A, PSD, PSMB5, PSME3, PSPC1, PTBP3, PTDSS2, PTMS, PTOV1, PTPN6, PTPN9, PTPRF, PTPRN2, PTPRS, PUDP, PUF60, PUM1, PURG, PUSL1, PYGM, QPCT, RAB10, RAB11B, RAB12, RAB1B, RAB25, RAB3B, RAB3C, RAB3D, RAB3IP, RAB4A, RAB5B, RAB5C, RAB8B, RABIF, RABL6, RALA, RALYL, RANBP2, RAP1GAP2, RAP2A, RBBP4, RBBP5, RBFA, RBFOX2, RBM10, RBM17, RBM45, RBM4B, RBMX, RBP1, RCOR1, REEP1, REEP2, RERE, RGN, RHOBTB3, RHOG, RIMS2, RING1, RMDN2, RNPS1, ROBO1, ROGDI, RPA1, RPS6KA1, RPS6KA3, RPS6KA5, RRAS, RSBN1, RSBN1L, RSRC1, RTN1, RUFY2, RUNDC3A, SAP18, SART3, SCAMP2, SCAMP3, SCG2, SCML2, SCP2, SCPEP1, SCRIB, SDE2, SELENOI, SELENOT, SENP3, SERGEF, SERINC3, SERPINE2, SERPINF1, SESN3, SEZ6L, SF1, SF3B3, SFPQ, SFSWAP, SGSM2, SH3BGRL3, SH3GL2, SH3GLB1, SH3GLB2, SHPRH, SIGMAR1, SIN3A, SKP1, SLC12A6, SLC12A9, SLC1A4, SLC25A36, SLC26A2, SLC27A1, SLC27A3, SLC29A1, SLC32A1, SLC35G2, SLC3A2, SLC41A3, SLC44A1, SLC7A14, SLC8A1, SLC8A2, SLC9D1, SMAD2, SMARCA1, SMARCA4, SMARCA5, SMARCB1, SMARCC1, SMARCD1, SMARCD2, SMARCD3, SMARCE1, SMG6, SMNDC1, SMPD4, SMYD2, SMYD5, SNAP29, SNCB, SNF8, SNIP1, SNRNP70, SNRPA, SNRPD3, SNW1, SNX13, SNX15, SNX27, SORT1, SPAG7, SPAST, SPNS1, SPOCK2, SPON1, SPTBN2, SPTBN4, SRC, SRGAP2, SRRM2, SRSF1, SRSF2, SRSF3, SRSF5, SRSF7, SSC5D, ST6GALNAC5, STAU1, STAU2, STEAP3, STIM1, STIM2, STING1, STK16, STK26, STK33, STK39, STRN4, STUB1, STX12, STX16, STX18, STX1A, STX3, STX4, STX5, STX7, STXBP1, SUGP2, SUN1, SUN2, SUOX, SUPT6H, SVIP, SYN2, SYNE1, SYNE2, SYNE3, SYP, SYT1, SYT5, SYTL1, SYTL4, TAF6L, TAPT1, TARDBP, TBC1D24, TBC1D2B, TBC1D9B, TBCD, TCAF1, TDRD7, TEAD1, TECPR2, TECR, TENM3, TEX2, TEX264, TFB1M, TGFBR3, TGFBRAP1, TIA1, TIPRL, TKFC, TM7SF2, TMC4, TMCC1, TMCC2, TMCC3, TMCO1, TMED1, TMEM120A, TMEM179B, TMEM259, TMEM63C, TMEM68, TMEM94, TMT1A, TMTC1, TMX2, TNIK, TOLLIP, TOM1, TOM1L1, TOM1L2, TOR2A, TPD52, TPI1, TPMT, TPPP, TPRG1L, TRA2A, TRA2B, TRABD, TRAPPC14, TREX1, TRIM3, TRIM9, TRIOBP, TRIP12, TRUB1, TSPYL5, TTC17, TUBB4A, TWSG1, U2AF2, U2SURP, UBA3, UBAP1, UBE2F, UBE2G2, UBE3B, UBR7, UBTF, UBXN6, UGGT1, UHRF2, ULK3, UNC119, UNC13B, UNC45A, URM1, USP30, USP40, USP5, VAMP2, VAPA, VAPB, VAT1, VEZT, VPS11, VPS13A, VPS25, VPS28, VPS29, VPS33B, VPS35, VPS37A, VPS37B, VRK1, VRK2, VTI1A, VWA5A, VWA5B2, WBP11, WDFY1, WDR13, WDR59, WDR7, WDSUB1, WNK2, XPO1, YBX1, YES1, YLPM1, YOD1, YTHDF2, YWHAE, ZBTB20, ZBTB7A, ZC3H7B, ZCCHC3, ZFTRAF1, ZFYVE16, ZMYM2, ZMYM4, ZMYND11, ZMYND8, ZNF326, ZNF346, ZNF598, ZNF638, ZNF787
Column: 41422_2022_736_MOESM16_ESM.xlsx-DEG_protein-Unnamed_18
Caption: proportion of different cell types in the tumor microenvironment (Fig. 5a; Supplementary information, Table **S7**)  Table S7

Genes (849): ACADL, ACAN, ACHE, ACOT4, ACSBG1, ACSF2, ACTL7B, ACVRL1, ADAM11, ADAM32, ADAM33, ADAM7, ADAMTS1, ADAMTS10, ADAMTS15, ADAMTS17, ADAMTS4, ADAMTSL2, ADAP1, ADARB2, ADCY1, ADCY2, ADCY4, ADCY8, ADCYAP1, ADGRA2, ADGRE2, ADGRL4, ADIRF, ADM, ADORA1, ADRA2A, ADRA2C, ADRB2, AGPAT2, AGRN, AHNAK2, AJAP1, AKAIN1, ALOX12B, ALOX15B, ALOX5, ALOXE3, AMHR2, AMOTL2, ANKDD1A, ANKRD7, ANO2, ANO4, ANO8, ANOS1, APCDD1, APOBEC3B, AQP1, AQP6, ARHGAP15, ARHGAP22, ARHGAP31, ARHGEF2, ARID5A, ASB15, ASPDH, ATF3, ATOH8, ATP10A, ATP1A4, ATP2A3, ATP2C2, ATP4A, AURKB, B3GAT2, B4GALNT1, B4GALNT4, BCAM, BCAN, BCL6, BHMT, BHMT2, BICC1, BLM, BRICD5, BTNL8, BTNL9, C11orf16, C1QL4, C1QTNF9B, C1orf115, C1orf226, C1orf53, CA1, CA13, CA3, CABLES1, CABP1, CABP4, CACNA1I, CACNA2D1, CACNA2D4, CACNG2, CALB2, CALHM5, CAMK2D, CAPSL, CARD10, CASTOR2, CATIP, CAVIN1, CAVIN2, CBLN1, CCDC3, CCDC68, CCDC78, CCDC8, CCDC80, CCDC88C, CCL19, CCL21, CCL28, CCL4, CCN1, CCN2, CCNB3, CD40, CD79B, CD9, CDH10, CDH11, CDH22, CDH24, CDH8, CDK18, CDYL2, CERKL, CFAP144, CFAP52, CFAP57, CFAP95, CFC1, CFC1B, CGAS, CHGA, CHRD, CHRNA5, CHST11, CHST2, CIMAP1B, CIMAP3, CLDN5, CLIC5, CLMB, CMKLR2, CNGA1, CNN1, CNN2, CNTFR, CNTN3, COL12A1, COL19A1, COL9A1, CORO2A, CORO2B, CORO6, CPA5, CPLX1, CPLX2, CPM, CPNE5, CRACD, CRB1, CRIM1, CRISPLD2, CRTAP, CSF1, CSF2RA, CSH1, CSHL1, CSNK2A3, CSRP2, CTAG1A, CTAGE6, CTCFL, CX3CL1, CXCL2, CXCR4, CYP4A22, CYS1, CYSLTR2, DAAM2, DACH1, DAPK1, DCC, DCDC2C, DCHS2, DCST2, DDR2, DGKH, DIAPH2, DIO2, DIPK1B, DIPK1C, DISP3, DKK1, DKK2, DLGAP1, DLL4, DMGDH, DMP1, DNAAF3, DNAH3, DNAI3, DNAJC12, DOC2B, DPP10, DRC12, DRD1, DSCC1, DSP, DYTN, EBLN1, EDN1, EDNRB, EEPD1, EFHD1, EFNA1, EGFL7, EGFR, ELAVL2, EMILIN2, EMILIN3, EMP1, ENOX1, ENPP3, ENTREP1, EPAS1, EPHA4, EPOP, EPS8L1, EPSTI1, ERBB2, ERICH2, ESPL1, ESRRB, EXOC3L4, EXTL1, FABP6, FAM107A, FAM194C, FAM43B, FAT3, FBXO36, FCAR, FCGRT, FES, FGF10, FGF13, FGF18, FGFR1, FGR, FHL2, FHL5, FHOD3, FIBIN, FILIP1, FLG, FLNA, FLT1, FLT3LG, FLT4, FLVCR2, FOXA3, FOXC2, FOXL1, FOXQ1, FPR1, FSD2, FTCD, GAB1, GABBR2, GABRB2, GABRR2, GADL1, GALNT12, GALNT15, GALR1, GASK1B, GATA3, GATA6, GBGT1, GBP1, GBP2, GCH1, GCOM1, GDF7, GDPD4, GH1, GH2, GIMAP7, GIPR, GJA1, GJB6, GLB1L3, GLIS1, GLUL, GNG5B, GNMT, GP1BB, GP6, GPIHBP1, GPR12, GPR141, GPR157, GPR161, GPR4, GRAPL, GRIA1, GRIA3, GRID1, GRIN2A, GRM8, GRPR, GSDMD, GUCY2D, GULP1, GYG2, GZMM, H1-2, H2AC4, H3C1, H3C2, H3C3, H4C1, H4C2, HAPLN2, HAPLN3, HAS2, HCAR3, HDAC7, HDAC9, HENMT1, HES1, HES2, HES4, HEY2, HHEX, HK2, HK3, HLA-B, HLA-DPB1, HMCN2, HMSD, HOXA3, HOXA5, HOXA6, HPGD, HRCT1, HRH2, HRH4, HRNR, HSD3B1, HSPA6, HSPB7, HSPG2, ICAM1, IFITM5, IGDCC3, IGFBP7, IKZF1, IL20, IL25, IL5RA, IL9R, INF2, INHBA, INMT, INPP5J, INSIG1, INSYN1, IQGAP3, IRAG1, ISL1, ISOC1, ISX, ITGA10, ITGA5, ITGA7, ITGA9, ITGAX, ITM2A, JAG1, JAK3, JDP2, JPH2, KANK4, KCNA3, KCNB1, KCNG3, KCNH1, KCNJ4, KCNK10, KCNK3, KCNK5, KCNS3, KCNT2, KCTD12, KIAA0040, KIAA0319, KIAA1614, KIF4A, KIRREL3, KL, KLC3, KLF2, KLF4, KLF6, KLRG2, KNL1, KPTN, KRABD3, KRT23, L1TD1, LAMA5, LAMB1, LAMB2, LAYN, LBH, LDHAL6B, LDLR, LDLRAD2, LGI1, LGI2, LGI3, LGI4, LHFPL2, LIMS2, LINGO1, LIPC, LMO4, LMOD1, LOXHD1, LPA, LPO, LPP, LRP4, LRRC34, LRRN2, LSMEM1, LTBP2, LTC4S, LTF, LVRN, LZTS1, MAL2, MAMLD1, MAP3K6, MAP3K8, MATN2, MBOAT1, MCAM, MCM10, MDGA1, MDK, MECOM, MEDAG, MEF2C, MEIS3, MELTF, MESP1, MGAT3, MGAT5B, MGLL, MICA, MICAL2, MLKL, MLPH, MMP25, MMP28, MOXD1, MPP3, MS4A18, MYB, MYCBPAP, MYCL, MYH11, MYH6, MYH7, MYO15B, MYO1E, MYO7B, MYOF, MYOM1, MYOM2, MYOZ3, NAGS, NDST3, NDST4, NEFM, NEIL3, NEU4, NEURL1B, NFATC2, NFKBIZ, NGB, NIBAN1, NIBAN3, NLRP11, NME8, NNMT, NOG, NOS1AP, NOSTRIN, NOTCH3, NPBWR2, NPR3, NPTX2, NR5A2, NR6A1, NRAP, NRARP, NREP, NRG1, NT5E, NTM, NTN4, NUP62CL, NWD2, NXN, NXPH4, OLFML2B, OR13C2, OR13C5, OR13C9, OR13D1, OR13F1, OR1N2, OR2A2, OR2C1, OR5K2, OR6V1, OSCAR, OTOF, OTOS, OXCT2, P2RY1, PABPC4L, PACSIN3, PAK5, PALD1, PALM2AKAP2, PAMR1, PAPPA2, PAQR9, PAX5, PCDHB1, PCOLCE2, PCYT1B, PDE1C, PDGFB, PDIA2, PDLIM3, PEAR1, PGGHG, PHACTR3, PHLDA1, PHLDB2, PHOSPHO1, PIERCE1, PIEZO1, PIF1, PIK3R6, PIP4K2A, PIRT, PITPNC1, PITX2, PIWIL2, PKD2L1, PKHD1L1, PKIB, PKN3, PLA2G2A, PLA2G4C, PLA2G4F, PLA2G5, PLAUR, PLCB3, PLCD3, PLCG2, PLEKHD1, PLEKHF1, PLEKHG1, PLEKHG3, PLEKHH2, PLEKHN1, PLG, PLPP1, PLPPR3, PLPPR5, PLS1, PLXDC1, PLXNA1, PLXNA2, PNMA3, PNMA6A, POF1B, POPDC2, POTEE, POTEF, POU4F3, POU6F2, PPAN-P2RY11, PPP1R1A, PPP3R2, PRB1, PRB2, PRB3, PRB4, PRDM16, PRDM8, PRELP, PRG2, PRICKLE1, PRKCD, PRKD3, PRODH, PRR22, PRR23C, PRRG4, PRRX1, PRSS50, PRX, PSAPL1, PSG1, PSG11, PSG5, PSG6, PTCHD4, PTF1A, PTH1R, PTPN13, PTPRH, PTTG2, RAB44, RAB6C, RANBP3L, RAPSN, RARG, RASAL3, RASD1, RASGRF1, RASGRP2, RASIP1, RBM24, RCN1, RELB, RERG, REST, RGCC, RGS13, RGS18, RGS4, RGS7BP, RHBDF1, RHBDF2, RHCG, RHOBTB3, RHOH, RIMS3, RIN3, RNF157, ROBO2, ROR1, RORB, RP1L1, RPL21, RPL24, RPL37A, RPL41, RPS25, RPS6KA1, RRAD, RSPH4A, RSPO4, RXFP3, RYR3, S1PR4, SAGE1, SALL4, SAMD11, SCARA3, SCGN, SCN4A, SCN9A, SCX, SDIM1, SDK2, SEC14L5, SEC14L6, SEL1L3, SEMA4A, SEMA6C, SEMA7A, SERPINA6, SERPINC1, SERPINE2, SFRP5, SFXN3, SGK1, SGSM1, SH2D2A, SH3TC1, SHC3, SHROOM4, SIGIRR, SIRPG, SIX2, SKAP2, SLC16A11, SLC16A8, SLC17A4, SLC22A17, SLC24A3, SLC25A29, SLC28A1, SLC2A2, SLC2A4, SLC2A6, SLC30A10, SLC30A2, SLC49A3, SLC4A9, SLC6A1, SLC6A8, SLC7A8, SLC8A2, SLCO1A2, SLCO4A1, SLCO5A1, SLIT3, SMAD7, SMCO1, SMOX, SOCS3, SOD3, SORCS2, SPARC, SPATA31E1, SPATC1, SPEG, SPNS2, SPOCK1, SPSB1, SRGN, ST3GAL6, ST8SIA5, STARD9, STAT6, STC2, SULT1B1, SYDE1, SYN3, SYNDIG1, SYNDIG1L, SYNPO, SYT13, TAFA1, TAMALIN, TAP1, TBC1D4, TBXA2R, TCAF2, TCERG1L, TCF7L1, TCHH, TDRD10, TDRD15, TEDDM1, TEKTIP1, TEX13B, TEX47, TFAP2C, TG, TGFBR3, THSD7B, TIMP3, TLE1, TLE3, TM4SF1, TMC2, TMC8, TMCC3, TMEM119, TMEM132E, TMEM178A, TMEM220, TMEM255B, TMOD1, TNFAIP3, TNIP3, TNNI3, TNS4, TOX, TOX2, TPH2, TPRN, TPST2, TRHDE, TRIM47, TRIM67, TRPA1, TRPC6, TSPAN19, TTYH2, TXLNB, TYMP, TYR, TYRO3, UBASH3B, UBE2QL1, UBXN10, UGT3A2, UNC5A, UNC5B, URGCP-MRPS24, USH2A, USP50, UTS2B, VEGFA, VIM, VSIR, WDR62, WDR86, WEE1, WFIKKN1, WNT11, WNT5B, WNT8B, WSCD2, WTIP, WWTR1, XKR9, ZBTB18, ZBTB7C, ZBTB8B, ZC2HC1B, ZFP36, ZNF366, ZNF541, ZNF648, ZNF703, ZYX
Column: 41422_2022_736_MOESM12_ESM.xlsx-Differentially_expressed_genes-Differentially_expressed_mRNAs_of_GNAS_mutants_compared_to_WT
Caption: (q < 0.05) in the GNAS mutant group (Fig. 3e, f; Supplementary information, Fig. **S3**)  Table S3

Genes (795): A1BG, A2M, AAAS, AAR2, ABCA2, ABCB1, ABCB8, ABCC4, ABHD17C, ABI3, ABI3BP, ABLIM1, ABR, ABTB3, ACE, ACO2, ACSF2, ACSL1, ACSL4, ADAM15, ADAM22, ADAMTS2, ADARB1, ADCY2, ADD2, ADGRL1, ADPRS, AEBP1, AGK, AGPAT1, AJM1, AKAP5, AKAP6, AKR1B10, ALDH5A1, ANGPTL2, ANKH, ANO6, ANXA2, AP1G2, AP4S1, APIP, APOB, APOM, APP, ARAF, ARB2A, ARG2, ARHGAP18, ARHGAP5, ARHGAP6, ARHGEF11, ARHGEF12, ARID4A, ARIH1, ARL10, ARMCX1, ARMCX3, ARMCX4, ARRB1, ARSB, ARSD, ASL, ASPN, ATG9A, ATP11B, ATP13A2, ATP1B1, ATP1B3, ATP2B2, ATP5MK, ATRN, AZI2, AZU1, B9D1, B9D2, BAK1, BAP1, BASP1, BAZ1B, BCR, BDNF, BGN, BICD1, BLVRA, BNIP1, BPTF, BRIX1, BRPF1, BRSK2, BTAF1, BZW2, C1QB, C1R, C1S, CACNA2D1, CADM2, CADM3, CALB1, CALB2, CALCOCO1, CALD1, CAMK1, CAMK2D, CAMP, CAPG, CAPSL, CASP1, CASQ2, CAVIN1, CAVIN2, CBLN1, CCDC80, CCDC88A, CCDC97, CD274, CD36, CD44, CD47, CD93, CDC27, CDC42BPB, CDH13, CDH5, CDH8, CDKN2AIP, CECR2, CENPC, CEP170B, CERT1, CFAP418, CHAMP1, CHCHD7, CHD9, CHGA, CHMP4A, CHST11, CNGA3, CNN2, CNOT9, CNTN1, COL12A1, COL1A1, COL1A2, COL21A1, COL4A2, COL5A1, COL5A2, COLGALT1, COMMD10, COMMD3, COPS7B, COQ5, COQ9, COX6A1, CPM, CPZ, CRACDL, CRAT, CREB3L4, CRK, CSRP2, CTSH, CTSZ, CYB5A, CYB5B, CYCS, CYP2U1, D2HGDH, DACH1, DCAF10, DCAF13, DCAF5, DCBLD1, DCN, DCP1A, DCTD, DDX19B, DDX24, DDX28, DDX31, DDX47, DDX60, DENND11, DERL1, DGKH, DHRS7B, DIAPH2, DLST, DMAC2L, DNAJB1, DNAJB9, DNAJC12, DNAJC25, DNMT1, DNPEP, DOCK6, DOCK9, DOLPP1, DPT, DPY19L1, DTNA, DTNB, DTYMK, DXO, DYSF, EARS2, EBNA1BP2, EBP, ECD, ECHDC3, EDEM2, EFR3A, EHD4, EIF2D, EIF3C, ELMO2, EMILIN2, ENOSF1, ENPP3, ENTPD1, EPB41, EPG5, EPHA7, EPM2A, ERLIN1, ERMP1, ERP29, EXD2, EXOSC4, EXOSC5, EXOSC9, EXTL2, FABP6, FADS2, FAHD2A, FAM151B, FAM234A, FAM3A, FBLIM1, FBLN5, FBLN7, FBN1, FBN2, FBXL15, FCGRT, FDX2, FER, FERMT3, FHIP2B, FHL2, FILIP1, FLNA, FLNB, FMNL3, FN1, FPGT, FSIP1, FUT8, FXN, FYN, FYTTD1, GABPA, GALK1, GALNT1, GALNT16, GAN, GBF1, GBP2, GGA3, GGT5, GGT7, GH1, GH2, GIMAP1, GIMAP4, GLE1, GNA13, GNAS, GNG2, GNG3, GNL2, GNL3L, GOLM1, GOLM2, GORAB, GP9, GPC4, GPT2, GRAMD4, GSTT1, GSTZ1, GTF3C2, GTPBP4, H1-0, H1-5, HCCS, HCFC2, HDAC4, HEBP1, HEXB, HEXIM1, HGS, HIF1AN, HLA-DPB1, HMCES, HP1BP3, HS2ST1, HSDL1, HSPB1, HUS1, ICA1L, IDE, IDH2, IDH3A, IFI16, IGFBP5, IGFBP7, IGSF1, IMPDH1, INF2, ING2, ING4, INHBE, IPO11, IQGAP2, IQSEC3, IRAK3, IRF2, IRF9, IRS2, ITCH, ITGA2, ITGB5, ITPR1, JADE2, KALRN, KCNT2, KCTD12, KCTD18, KDELR3, KHDRBS3, KIF16B, KLHDC2, KLHL29, KRAS, KRR1, KRT14, KRT16, KRT5, KRT9, LAMA3, LAMB1, LAMP1, LCN2, LDHA, LENG8, LETM1, LETMD1, LGALS3, LGMN, LIMS1, LIN7A, LIPA, LMNA, LMO7, LOXL2, LPXN, LRG1, LRP1B, LRP8, LRRC8A, LTF, LUM, LYN, M6PR, MACROH2A1, MAF1, MAN1A2, MAOA, MAP2K6, MAP4K2, MAP7D1, MAPKAPK3, MARK2, MARK3, MATN2, MB21D2, MCAM, MECP2, MECR, MED13L, MED27, MEST, MFAP2, MFAP5, MGARP, MGAT1, MGST2, MICAL1, MINDY2, MLYCD, MMAA, MMP9, MMRN1, MMRN2, MNAT1, MNDA, MPC2, MPG, MPRIP, MPST, MRPL18, MRPL2, MRPL22, MRPL43, MRPL47, MRPS18A, MRPS33, MT-CYB, MTFMT, MTMR1, MTMR2, MTRES1, MTUS1, MYADM, MYD88, MYH11, MYH9, MYO1B, MYO1E, MYO7A, MYRIP, N4BP2, NADK2, NADSYN1, NALCN, NAT10, NBEAL2, NCAM1, NCEH1, NCKAP1L, NDNF, NDRG4, NDUFA3, NDUFB3, NDUFV3, NECTIN2, NEFH, NFAT5, NFXL1, NFYC, NHERF1, NIBAN1, NID2, NLN, NME3, NMRK1, NNT, NOC3L, NOL6, NOP16, NOP2, NPTXR, NRDE2, NT5E, NUDT9, OCIAD2, OGDHL, OGFR, OGN, OGT, OLFML3, OPA3, OTUD7B, OXNAD1, P4HA2, PADI4, PAMR1, PAPLN, PARVB, PATL1, PCDH1, PCDHA6, PCDHB1, PCDHB7, PCDHGC3, PCLO, PDHA1, PDIA2, PDK2, PDLIM3, PDP1, PDS5A, PECAM1, PGBD5, PGPEP1, PHACTR1, PHF1, PHLDB1, PIGQ, PIK3C2A, PIK3CA, PIK3IP1, PIP5K1C, PISD, PITPNB, PKIA, PKN2, PLBD1, PLCB1, PLCB3, PLPP1, PLXNA2, PMM1, POLR2E, POLR2G, POLR2M, POMT1, POMT2, POSTN, PPA2, PPIF, PPOX, PPP1R12C, PPP1R16A, PPP1R9B, PPP2R5A, PPP2R5C, PPP4R2, PPP4R4, PRELP, PRKAA1, PRKCB, PRKCZ, PRMT6, PRNP, PROCR, PSAP, PSAT1, PSME3, PSTPIP2, PTGS1, PTPN12, PTPN9, PTPRM, PTRH1, PTX3, PURB, PXDN, PYGL, QSOX1, RAB13, RAB28, RAB31, RAB32, RAB3D, RABGGTB, RALA, RALYL, RAP2A, RASAL2, RASIP1, RBCK1, RBM14, RBM22, RBM28, RCCD1, RCN3, RCOR3, RDH11, REEP5, REPS1, REPS2, RIC3, RIOX1, RMDN3, RPF2, RPL14, RPL24, RPL27A, RPL28, RPL35, RPL7, RPL7A, RPL7L1, RPS25, RPS9, RPUSD2, RRM1, RRP1B, RRS1, RSU1, RTN4, RWDD2B, S100A11, S100A13, S100A8, SAMHD1, SBF1, SBSPON, SCAMP2, SCAMP3, SCAPER, SCG3, SCGN, SCUBE1, SDC2, SDHC, SEC11A, SEC16A, SERPINA4, SERPINA6, SERPINH1, SETD7, SETX, SF3B5, SFRP5, SFXN1, SFXN3, SGCE, SGPL1, SGSM1, SGTB, SH3BP4, SH3PXD2A, SHROOM3, SIK3, SLC10A4, SLC17A5, SLC22A17, SLC23A2, SLC25A11, SLC25A20, SLC25A24, SLC25A3, SLC26A11, SLC27A4, SLC2A3, SLC32A1, SLC33A2, SLC39A10, SLC39A14, SLC3A2, SLC44A2, SLC8A2, SLC9A1, SLFN5, SLIRP, SLMAP, SLTM, SMC4, SMIM1, SNRPA1, SNRPD1, SNTB2, SNX14, SNX19, SOD3, SORCS2, SORD, SPATA20, SPP2, SPTA1, SPTB, SPTBN4, SPTLC2, SRSF4, SRSF8, SSBP1, ST3GAL6, STAB1, STAT5B, STEEP1, STK26, STOM, STON2, STX10, STXBP3, SUCO, SULF1, SULF2, SUN1, SV2A, SYN3, SYP, SYPL1, SYTL1, SZT2, TAF7, TAP1, TAPBP, TAPT1, TBC1D1, TBC1D4, TCOF1, TECR, TERF1, TEX2, TFRC, TGFB3, THAP11, THSD4, THYN1, TIMM17B, TIMM8A, TIMM9, TJP2, TK2, TM7SF2, TM9SF1, TMBIM1, TMEM109, TMEM129, TMEM205, TMEM237, TMEM33, TMEM43, TMEM65, TMEM87A, TMOD1, TMTC1, TNC, TNIK, TNXB, TOP3B, TOR1B, TOR2A, TP53I13, TPK1, TPM1, TPM2, TPM3, TPST1, TRADD, TRIM21, TRIM46, TRMT5, TSPAN9, TST, TTC13, TTC27, TTC9C, TTLL12, TUBB1, TUT4, TXLNG, TXN2, TXNDC12, UBE3C, UBXN4, UCK1, UGCG, UNC13D, UQCC4, USP16, VASP, VAT1L, VCAN, VDAC1, VEGFB, VIM, VPS37A, VTI1A, VWA1, VWF, WASL, WDFY2, WDR20, WDR47, WDR55, WLS, WNT2B, WNT5B, WNT9A, XPC, XRN1, YIPF4, YRDC, ZC3H11A, ZDHHC17, ZDHHC5, ZMAT4, ZMYND8, ZNF106, ZNF207, ZNF428, ZNF483, ZNF512, ZNF532, ZNF574, ZNF592, ZNF622, ZSCAN18, ZYX
Column: 41422_2022_736_MOESM12_ESM.xlsx-Differentially_expressed_genes-Differentially_expressed_proteins_of_GNAS_mutants_compared_to_WT
Caption: (q < 0.05) in the GNAS mutant group (Fig. 3e, f; Supplementary information, Fig. **S3**)  Table S3

Genes (19): ARID3B, BCLAF1, CTRC, DGKZ, DYRK2, GNAS, HBB, KRT76, LIPF, LYZ, PCED1B, PGC, PTPRK, R3HDM2, TDG, TRIM67, TXNIP, USP8, ZMIZ2
Column: 41422_2022_Article_736.pdf-4-Unnamed_1

Genes (8): FSHB, LHB, NR5A1, POMC, POU1F1, PRL, TBX19, TSHB
Column: 41422_2022_736_MOESM1_ESM.pdf-1-GH1
Caption: by cell lineages.7,8 The present classification of PitNET is summarized in Supplementary information, Fig. **S1a**  Fig. S1

Paper: PMC9715725 (part 5 of 5)
